Source: Rummagene, which extracts columns of genes from supplementary tables. Genes are given as human symbols even where the study used another organism, and not in the table's order.

Genes (6): C5, ADCY2, SP1, SLC10A4, ADCY1, C3
Column: au4c00501_si_001.pdf-15-c-coil

Paper: PMC11423302
